Paper: PMC13541292
Gene lists read by software from the paper's tables and supplementary files (Rummagene). Names were converted to human gene symbols, whatever the organism studied; row order is not kept.

Column: v1.xml-TABLE_4-Gene
Genes (7): ACOX2, ARMH2, CIMIP2B, DNMT3A, FANCF, KANSL1, NCOR1

Column: DataSheet1.docx-1-Dry_Matter_Intake-Absolute_DMIabsolute
Genes (77): ACIN1, ACOX2, ACTRT3, AKAP13, ANKFY1, ANO10, APH1B, ARID1A, ARMH2, ASXL1, ATXN1, BAZ1B, BLOC1S3, BRD4, CD24, CD99, CDC42BPB, CIMIP2B, CLEC1A, CNTRL, COMMD2, CREBBP, DIXDC1, DNMT3A, DYNC1H1, ECT2, EP400, FANCF, FAT2, FBXL5, FGGY, FNDC3B, GK, GLG1, GRPR, HRH4, ID3, IGFBP4, IGSF6, INSYN2B, ISM2, KANSL1, KHDC4, KLHL8, MAGEF1, MB21D2, MCTP2, MTOR, MXD1, NCOR1, NHLRC1, PICALM, PPP2R2B, PRRC2B, PSENEN, PUM1, RBM47, RGS2, RNF149, RNF24, SCN3B, SLC26A8, SLC61A1, SLC6A20, SNAP25, SRCAP, SRRM2, ST7L, TCF20, TMEM216, TMEM250, TRRAP, UBXN2B, UROS, WDFY3, WNK1, ZZEF1

Column: DataSheet1.docx-2-DMIabsolute
Genes (28): ACIN1, ANKFY1, ANO10, APH1B, ATXN1, BLOC1S3, BRD4, CDC42BPB, CIMIP2B, CLEC1A, CNTRL, COMMD2, DIXDC1, FBXL5, FNDC3B, KLHL8, MAGEF1, MCTP2, MTOR, MXD1, PUM1, RBM47, RGS2, RNF24, SCN3B, SLC6A20, SNAP25, UROS

Column: DataSheet1.docx-6-eGenes
Genes (50): ACKR2, AGPAT4, APEX1, B3GALNT2, B3GLCT, BCKDHB, BEST4, CCDC97, CDH2, CFAP77, CHSY1, COL13A1, COL5A1, CRK, CRYL1, DNAJB5, DSCAML1, ENOSF1, EXOSC6, GABPB1, GLI4, GPR135, GSTA1, HAS2, HOMER2, LRP11, LTBP4, MRPS2, MYH14, NLE1, NOX4, PLPPR1, PRKAA2, RCBTB2, RELL1, RHPN1, RNF212, SAYSD1, SENP7, SERTAD3, STARD13, STN1, TCP11, TMEM131L, TOE1, URB2, URGCP, VSTM2B, WIPF3, ZNF34
